Paper: PMC11385195
Source: Rummagene, which extracts columns of genes from supplementary tables. Genes are given as human symbols even where the study used another organism, and not in the table's order.

Column: 41467_2024_52215_MOESM4_ESM.txt--Table_S1_Integrated_Regulatory_Interaction_Map_Pairwise_Distances_between_RNA_Binding_Proteins; 41467_2024_52215_MOESM5_ESM.txt--Table_S2_The_Pairwise_Distances_between_RBPs_Inferred_from_STRING-DB; 41467_2024_52215_MOESM7_ESM.txt--Table_S4_The_Pairwise_Distances_between_RBPs_Inferred_from_eCLIP_Data; 41467_2024_52215_MOESM15_ESM.txt--Table_S12_Data_Availability_for_the_Studied_RNA_Binding_Proteins
Genes (120): FMR1, PABPC4, EIF4G2, PUS1, FUS, XRCC6, LIN28B, TARDBP, HNRNPM, SRSF7, AATF, SERBP1, SF3B4, IGF2BP1, DDX3X, LSM11, SF3B1, PHF6, TAF15, UTP18, ILF3, DDX52, ZNF622, ZC3H8, NONO, TIA1, BUD13, WDR43, LARP7, DDX6, UPF1, GRWD1, PCBP1, YBX3, HNRNPU, U2AF1, DDX42, RBM22, SAFB, UTP3, AGGF1, EIF3G, EWSR1, EFTUD2, RO60, FASTKD2, KHDRBS1, WDR3, AARS1, IGF2BP2, DHX30, NIPBL, DROSHA, HNRNPA1, PPIL4, PUM2, SSB, METAP2, PTBP1, SMNDC1, MTPAP, AKAP8L, QKI, HLTF, SDAD1, RPS11, SRSF1, NPM1, ZNF800, SLTM, GPKOW, DDX55, RBM15, SAFB2, TRA2A, GNL3, FXR2, GTF2F1, LARP4, FAM120A, XRN2, APOBEC3C, NSUN2, WRN, PUM1, FXR1, HNRNPL, SUPV3L1, EXOSC5, DDX21, RBFOX2, UCHL5, DDX51, SBDS, DGCR8, ABCF1, ZC3H11A, SLBP, FASTKD4, CSTF2T, DDX24, GEMIN5, YWHAG, NCBP2, CPEB4, SND1, HNRNPUL1, U2AF2, AQR, MATR3, CPSF6, AKAP1, HNRNPC, KHSRP, NOLC1, HNRNPK, RPS3, PRPF8, ZRANB2, FTO

Column: 41467_2024_52215_MOESM6_ESM.txt--Table_S3_The_Pairwise_Distances_between_RBPs_Inferred_from_BioID2_Data; 41467_2024_52215_MOESM12_ESM.txt--RBP; 41467_2024_52215_MOESM13_ESM.txt--RBP; 41467_2024_52215_MOESM14_ESM.txt--RBP
Genes (50): RPS11, DDX21, DDX52, LARP4, FASTKD2, RO60, ILF3, EXOSC5, ZC3H8, EIF3G, GPKOW, QKI, LIN28B, BUD13, DGCR8, SUPV3L1, U2AF1, SF3B4, ZC3H11A, UTP3, NONO, SMNDC1, RBM15, FASTKD4, DDX55, APOBEC3C, XRCC6, NSUN2, CPSF6, TRA2A, ZNF800, ZRANB2, PPIL4, GNL3, NOLC1, TAF15, FXR2, U2AF2, DDX6, NPM1, YWHAG, LARP7, HNRNPC, AGGF1, RPS3, SRSF1, HNRNPA1, SBDS, EFTUD2, SRSF7

Column: 41467_2024_52215_MOESM8_ESM.txt--Table_S5_The_Pairwise_Distances_between_RBPs_Inferred_from_Perturb-seq_Data
Genes (68): U2AF2, SAFB2, HNRNPC, PTBP1, ILF3, DDX55, EWSR1, XRCC6, RBM22, SF3B1, DDX3X, IGF2BP1, ZNF622, KHDRBS1, BUD13, RBFOX2, PCBP1, TARDBP, MTPAP, XRN2, TAF15, PPIL4, PABPC4, SRSF7, CSTF2T, PUM2, SRSF1, SMNDC1, U2AF1, HNRNPK, QKI, HNRNPM, SF3B4, NONO, TIA1, LSM11, UPF1, HNRNPA1, UCHL5, FTO, DGCR8, FMR1, RBM15, IGF2BP2, SERBP1, GPKOW, YBX3, SND1, DDX6, GTF2F1, EIF4G2, FASTKD2, KHSRP, NCBP2, DROSHA, LIN28B, LARP4, FAM120A, SLTM, AGGF1, FASTKD4, ZRANB2, FXR2, FXR1, AKAP8L, METAP2, DDX42, TRA2A

Column: 41467_2024_52215_MOESM16_ESM.txt--Table_S13_RBP-centered_Regulatory_Modules_Annotation
Genes (90): IGF2BP1, AGGF1, AKAP8L, DDX52, DDX21, LARP4, IGF2BP2, UCHL5, EIF4G2, LARP7, TIA1, TARDBP, SRSF7, YWHAG, APOBEC3C, EXOSC5, ZRANB2, PABPC4, BUD13, NONO, DDX55, SAFB2, TAF15, FASTKD4, U2AF1, DROSHA, FXR1, DDX42, FTO, SLTM, UTP3, UPF1, NPM1, GNL3, METAP2, U2AF2, NCBP2, NSUN2, ZNF800, FXR2, YBX3, RPS3, SBDS, MTPAP, XRN2, PCBP1, PUM2, SF3B4, XRCC6, FASTKD2, SF3B1, QKI, DGCR8, EWSR1, HNRNPA1, ZNF622, ZC3H11A, LSM11, CSTF2T, PPIL4, RBFOX2, LIN28B, RO60, HNRNPC, DDX6, SND1, RBM22, PTBP1, TRA2A, KHDRBS1, ZC3H8, RPS11, KHSRP, RBM15, HNRNPM, NOLC1, GTF2F1, GPKOW, CPSF6, FMR1, SUPV3L1, SERBP1, EFTUD2, ILF3, EIF3G, FAM120A, SRSF1, HNRNPK, SMNDC1, DDX3X
